Paper: PMC12281461
Gene lists read by software from the paper's tables and supplementary files (Rummagene). Names were converted to human gene symbols, whatever the organism studied; row order is not kept.

Column: JEV2-14-e70128.nxml-TABLE_1-Gene_name
Genes (23): THY1 UCHL1 TPD52L2 FAT4 NCAM2 ZDHHC5 CDCP1 FABP5 CPM YES1 TNC ITGA4 EMB PCDHGC3 OSMR UBE2V1 ENPP1 CDH2 ANPEP NEO1 CD70 PLAU RCN3
